Paper: PMC9986671 (part 52 of 57)
Source: Rummagene, which extracts columns of genes from supplementary tables. Genes are given as human symbols even where the study used another organism, and not in the table's order.

Column: 41598_2023_30892_MOESM3_ESM.xlsx-GSE48350-Unnamed_1478
Caption: infection (Fig. 1a and Supplementary 1). Pathway Analysis of upregulated genes showed AGE-RAGE and p5**3**  Supplementary Information 3
Genes (6): CCT5 DGKE PIGS PTCD2 RAB3GAP1 TMEM68

Column: 41598_2023_30892_MOESM3_ESM.xlsx-GSE48350-Unnamed_1479
Caption: infection (Fig. 1a and Supplementary 1). Pathway Analysis of upregulated genes showed AGE-RAGE and p5**3**  Supplementary Information 3
Genes (6): AASDHPPT PIGT PSMB1 TOMM6 TUSC3 WTAP

Column: 41598_2023_30892_MOESM3_ESM.xlsx-GSE48350-Unnamed_1480
Caption: infection (Fig. 1a and Supplementary 1). Pathway Analysis of upregulated genes showed AGE-RAGE and p5**3**  Supplementary Information 3
Genes (6): CCT4 CLPTM1 FMR1 HDLBP MRPL37 ZNF184

Column: 41598_2023_30892_MOESM3_ESM.xlsx-GSE48350-Unnamed_1481
Caption: infection (Fig. 1a and Supplementary 1). Pathway Analysis of upregulated genes showed AGE-RAGE and p5**3**  Supplementary Information 3
Genes (6): ABHD11 B3GAT3 ERCC6L2 LEO1 NUCKS1 TMEM53

Column: 41598_2023_30892_MOESM3_ESM.xlsx-GSE48350-Unnamed_1482
Caption: infection (Fig. 1a and Supplementary 1). Pathway Analysis of upregulated genes showed AGE-RAGE and p5**3**  Supplementary Information 3
Genes (6): APMAP ARID4B CEPT1 LETM2 MIB2 USP22

Column: 41598_2023_30892_MOESM3_ESM.xlsx-GSE48350-Unnamed_1483
Caption: infection (Fig. 1a and Supplementary 1). Pathway Analysis of upregulated genes showed AGE-RAGE and p5**3**  Supplementary Information 3
Genes (6): AP2B1 NEURL4 SH3BGRL3 STK32C TOMM22 YKT6

Column: 41598_2023_30892_MOESM3_ESM.xlsx-GSE48350-Unnamed_1484
Caption: infection (Fig. 1a and Supplementary 1). Pathway Analysis of upregulated genes showed AGE-RAGE and p5**3**  Supplementary Information 3
Genes (6): CHCHD5 LYPLA1 NKTR NLE1 PIK3IP1 TPD52

Column: 41598_2023_30892_MOESM3_ESM.xlsx-GSE48350-Unnamed_1485
Caption: infection (Fig. 1a and Supplementary 1). Pathway Analysis of upregulated genes showed AGE-RAGE and p5**3**  Supplementary Information 3
Genes (5): CYB561A3 DFFA JADE1 TRMT10C XPNPEP3

Column: 41598_2023_30892_MOESM3_ESM.xlsx-GSE48350-Unnamed_1486
Caption: infection (Fig. 1a and Supplementary 1). Pathway Analysis of upregulated genes showed AGE-RAGE and p5**3**  Supplementary Information 3
Genes (6): INIP JADE2 LRRC28 MRPL47 POGZ SSBP1

Column: 41598_2023_30892_MOESM3_ESM.xlsx-GSE48350-Unnamed_1487
Caption: infection (Fig. 1a and Supplementary 1). Pathway Analysis of upregulated genes showed AGE-RAGE and p5**3**  Supplementary Information 3
Genes (6): CACNB3 CHCHD1 KHSRP PDE7A PSMA5 TMCO1

Column: 41598_2023_30892_MOESM3_ESM.xlsx-GSE48350-Unnamed_1488
Caption: infection (Fig. 1a and Supplementary 1). Pathway Analysis of upregulated genes showed AGE-RAGE and p5**3**  Supplementary Information 3
Genes (6): MADD MRPL50 PPFIA3 PSMC5 SSBP2 TSC2

Column: 41598_2023_30892_MOESM3_ESM.xlsx-GSE48350-Unnamed_1489
Caption: infection (Fig. 1a and Supplementary 1). Pathway Analysis of upregulated genes showed AGE-RAGE and p5**3**  Supplementary Information 3
Genes (6): ABCE1 G6PD METTL2B PSMA3 PSMC6 WRNIP1

Column: 41598_2023_30892_MOESM3_ESM.xlsx-GSE48350-Unnamed_1490
Caption: infection (Fig. 1a and Supplementary 1). Pathway Analysis of upregulated genes showed AGE-RAGE and p5**3**  Supplementary Information 3
Genes (5): CUL1 KCTD2 MRPL51 PSMC3 SLC30A5

Column: 41598_2023_30892_MOESM3_ESM.xlsx-GSE48350-Unnamed_1491
Caption: infection (Fig. 1a and Supplementary 1). Pathway Analysis of upregulated genes showed AGE-RAGE and p5**3**  Supplementary Information 3
Genes (5): ATG9A KCTD5 PSMA4 PSMC1 RASAL2

Column: 41598_2023_30892_MOESM3_ESM.xlsx-GSE48350-Unnamed_1493
Caption: infection (Fig. 1a and Supplementary 1). Pathway Analysis of upregulated genes showed AGE-RAGE and p5**3**  Supplementary Information 3
Genes (5): DPM1 NACC2 SRRD SUPT7L TUT1

Column: 41598_2023_30892_MOESM3_ESM.xlsx-GSE48350-Unnamed_1494
Caption: infection (Fig. 1a and Supplementary 1). Pathway Analysis of upregulated genes showed AGE-RAGE and p5**3**  Supplementary Information 3
Genes (5): HNRNPUL1 HTT MPDU1 OXA1L TSEN2

Column: 41598_2023_30892_MOESM3_ESM.xlsx-GSE48350-Unnamed_1495
Caption: infection (Fig. 1a and Supplementary 1). Pathway Analysis of upregulated genes showed AGE-RAGE and p5**3**  Supplementary Information 3
Genes (5): GEMIN7 RITA1 SAT1 TMEM135 TMEM69

Column: 41598_2023_30892_MOESM3_ESM.xlsx-GSE48350-Unnamed_1496
Caption: infection (Fig. 1a and Supplementary 1). Pathway Analysis of upregulated genes showed AGE-RAGE and p5**3**  Supplementary Information 3
Genes (5): BTBD7 PREPL PSMB3 PSMD10 RUVBL2

Column: 41598_2023_30892_MOESM3_ESM.xlsx-GSE48350-Unnamed_1498
Caption: infection (Fig. 1a and Supplementary 1). Pathway Analysis of upregulated genes showed AGE-RAGE and p5**3**  Supplementary Information 3
Genes (5): MICALL2 PIM2 RHEB RPL7L1 YTHDC1

Column: 41598_2023_30892_MOESM3_ESM.xlsx-GSE48350-Unnamed_1499
Caption: infection (Fig. 1a and Supplementary 1). Pathway Analysis of upregulated genes showed AGE-RAGE and p5**3**  Supplementary Information 3
Genes (5): ANAPC7 CLPTM1 LRIF1 PSEN1 SYCP2

Column: 41598_2023_30892_MOESM3_ESM.xlsx-GSE48350-Unnamed_1500
Caption: infection (Fig. 1a and Supplementary 1). Pathway Analysis of upregulated genes showed AGE-RAGE and p5**3**  Supplementary Information 3
Genes (5): ANO10 DUSP14 ISCU PDS5B ZBTB37

Column: 41598_2023_30892_MOESM3_ESM.xlsx-GSE48350-Unnamed_1501
Caption: infection (Fig. 1a and Supplementary 1). Pathway Analysis of upregulated genes showed AGE-RAGE and p5**3**  Supplementary Information 3
Genes (5): ATP6V1A NCDN PAGR1 PDS5A UBALD1

Column: 41598_2023_30892_MOESM3_ESM.xlsx-GSE48350-Unnamed_1504
Caption: infection (Fig. 1a and Supplementary 1). Pathway Analysis of upregulated genes showed AGE-RAGE and p5**3**  Supplementary Information 3
Genes (5): ARHGAP19 NDUFV2 PET100 PSD3 SNRNP200

Column: 41598_2023_30892_MOESM3_ESM.xlsx-GSE48350-Unnamed_1506
Caption: infection (Fig. 1a and Supplementary 1). Pathway Analysis of upregulated genes showed AGE-RAGE and p5**3**  Supplementary Information 3
Genes (5): DTX3L FDPS LRRC28 LRRC59 TMEM128

Column: 41598_2023_30892_MOESM3_ESM.xlsx-GSE48350-Unnamed_1507
Caption: infection (Fig. 1a and Supplementary 1). Pathway Analysis of upregulated genes showed AGE-RAGE and p5**3**  Supplementary Information 3
Genes (5): DOLK DUSP28 LRRC20 MARK2 UBFD1

Column: 41598_2023_30892_MOESM3_ESM.xlsx-GSE48350-Unnamed_1508
Caption: infection (Fig. 1a and Supplementary 1). Pathway Analysis of upregulated genes showed AGE-RAGE and p5**3**  Supplementary Information 3
Genes (5): HSPA9 RTN4RL2 SLC9A1 SPSB3 TIMM10B

Column: 41598_2023_30892_MOESM3_ESM.xlsx-GSE48350-Unnamed_1509
Caption: infection (Fig. 1a and Supplementary 1). Pathway Analysis of upregulated genes showed AGE-RAGE and p5**3**  Supplementary Information 3
Genes (5): ACBD5 CLK1 SLC38A2 TMEM59 YDJC

Column: 41598_2023_30892_MOESM3_ESM.xlsx-GSE48350-Unnamed_1510
Caption: infection (Fig. 1a and Supplementary 1). Pathway Analysis of upregulated genes showed AGE-RAGE and p5**3**  Supplementary Information 3
Genes (5): ALYREF GOT1 GSK3B PSMC3 REXO4

Column: 41598_2023_30892_MOESM3_ESM.xlsx-GSE48350-Unnamed_1511
Caption: infection (Fig. 1a and Supplementary 1). Pathway Analysis of upregulated genes showed AGE-RAGE and p5**3**  Supplementary Information 3
Genes (5): B3GALT6 DNAJC11 GOPC GSK3A PTP4A2

Column: 41598_2023_30892_MOESM3_ESM.xlsx-GSE48350-Unnamed_1512
Caption: infection (Fig. 1a and Supplementary 1). Pathway Analysis of upregulated genes showed AGE-RAGE and p5**3**  Supplementary Information 3
Genes (5): DAGLB DDX49 TBCC UBLCP1 ZBTB20

Column: 41598_2023_30892_MOESM3_ESM.xlsx-GSE48350-Unnamed_1513
Caption: infection (Fig. 1a and Supplementary 1). Pathway Analysis of upregulated genes showed AGE-RAGE and p5**3**  Supplementary Information 3
Genes (5): DDX3X DLG1 GGCX GTF2A1 MATCAP1

Column: 41598_2023_30892_MOESM3_ESM.xlsx-GSE48350-Unnamed_1514
Caption: infection (Fig. 1a and Supplementary 1). Pathway Analysis of upregulated genes showed AGE-RAGE and p5**3**  Supplementary Information 3
Genes (5): DLG2 LAGE3 SAT1 TMEM11 TRIAP1

Column: 41598_2023_30892_MOESM3_ESM.xlsx-GSE48350-Unnamed_1515
Caption: infection (Fig. 1a and Supplementary 1). Pathway Analysis of upregulated genes showed AGE-RAGE and p5**3**  Supplementary Information 3
Genes (5): AP3M2 DDX41 RUVBL2 TMEM116 TMEM18

Column: 41598_2023_30892_MOESM3_ESM.xlsx-GSE48350-Unnamed_1516
Caption: infection (Fig. 1a and Supplementary 1). Pathway Analysis of upregulated genes showed AGE-RAGE and p5**3**  Supplementary Information 3
Genes (5): ACBD3 AFF4 DCAF16 SLC25A3 ZNF207

Column: 41598_2023_30892_MOESM3_ESM.xlsx-GSE48350-Unnamed_1517
Caption: infection (Fig. 1a and Supplementary 1). Pathway Analysis of upregulated genes showed AGE-RAGE and p5**3**  Supplementary Information 3
Genes (5): B4GALT3 FNIP1 HSP90AB1 PIM2 TIMM17A

Column: 41598_2023_30892_MOESM3_ESM.xlsx-GSE48350-Unnamed_1518
Caption: infection (Fig. 1a and Supplementary 1). Pathway Analysis of upregulated genes showed AGE-RAGE and p5**3**  Supplementary Information 3
Genes (5): DCAF11 HMG20A SCYL3 TIMM17B ZNF200

Column: 41598_2023_30892_MOESM3_ESM.xlsx-GSE48350-Unnamed_1519
Caption: infection (Fig. 1a and Supplementary 1). Pathway Analysis of upregulated genes showed AGE-RAGE and p5**3**  Supplementary Information 3
Genes (5): DDX55 DNM1L DOCK4 SPAG7 ZBTB37

Column: 41598_2023_30892_MOESM3_ESM.xlsx-GSE48350-Unnamed_1520
Caption: infection (Fig. 1a and Supplementary 1). Pathway Analysis of upregulated genes showed AGE-RAGE and p5**3**  Supplementary Information 3
Genes (5): DDX56 RPL35A UBALD1 USP31 VBP1

Column: 41598_2023_30892_MOESM3_ESM.xlsx-GSE48350-Unnamed_1521
Caption: infection (Fig. 1a and Supplementary 1). Pathway Analysis of upregulated genes showed AGE-RAGE and p5**3**  Supplementary Information 3
Genes (5): CFLAR DDOST DDX51 TSEN15 UBALD2

Column: 41598_2023_30892_MOESM3_ESM.xlsx-GSE48350-Unnamed_1522
Caption: infection (Fig. 1a and Supplementary 1). Pathway Analysis of upregulated genes showed AGE-RAGE and p5**3**  Supplementary Information 3
Genes (5): DDHD1 FTSJ1 MASTL SEC22B USP34

Column: 41598_2023_30892_MOESM3_ESM.xlsx-GSE48350-Unnamed_1523
Caption: infection (Fig. 1a and Supplementary 1). Pathway Analysis of upregulated genes showed AGE-RAGE and p5**3**  Supplementary Information 3
Genes (5): CDC42BPB DDX50 ELAVL1 FRMD8 SEC22C

Column: 41598_2023_30892_MOESM3_ESM.xlsx-GSE48350-Unnamed_1524
Caption: infection (Fig. 1a and Supplementary 1). Pathway Analysis of upregulated genes showed AGE-RAGE and p5**3**  Supplementary Information 3
Genes (5): ANAPC5 CREB1 KLF4 SLC25A6 TMEM101

Column: 41598_2023_30892_MOESM3_ESM.xlsx-GSE48350-Unnamed_1525
Caption: infection (Fig. 1a and Supplementary 1). Pathway Analysis of upregulated genes showed AGE-RAGE and p5**3**  Supplementary Information 3
Genes (5): GTF3C1 ISG20L2 LMBRD2 POLL RAD50

Column: 41598_2023_30892_MOESM3_ESM.xlsx-GSE48350-Unnamed_1526
Caption: infection (Fig. 1a and Supplementary 1). Pathway Analysis of upregulated genes showed AGE-RAGE and p5**3**  Supplementary Information 3
Genes (5): GUSB NDUFB9 NDUFS7 RAD51 UBFD1

Column: 41598_2023_30892_MOESM3_ESM.xlsx-GSE48350-Unnamed_1527
Caption: infection (Fig. 1a and Supplementary 1). Pathway Analysis of upregulated genes showed AGE-RAGE and p5**3**  Supplementary Information 3
Genes (5): ATXN3 GTF3C5 H1-2 MGAT4B NDUFS6

Column: 41598_2023_30892_MOESM3_ESM.xlsx-GSE48350-Unnamed_1528
Caption: infection (Fig. 1a and Supplementary 1). Pathway Analysis of upregulated genes showed AGE-RAGE and p5**3**  Supplementary Information 3
Genes (5): ESF1 NDUFB5 NUP50 POLG PORCN

Column: 41598_2023_30892_MOESM3_ESM.xlsx-GSE48350-Unnamed_1529
Caption: infection (Fig. 1a and Supplementary 1). Pathway Analysis of upregulated genes showed AGE-RAGE and p5**3**  Supplementary Information 3
Genes (5): APP HYI NDUFB3 NDUFS3 USP47

Column: 41598_2023_30892_MOESM3_ESM.xlsx-GSE48350-Unnamed_1530
Caption: infection (Fig. 1a and Supplementary 1). Pathway Analysis of upregulated genes showed AGE-RAGE and p5**3**  Supplementary Information 3
Genes (5): DESI2 GOT1 MAK16 NDUFS1 OXSM

Column: 41598_2023_30892_MOESM3_ESM.xlsx-GSE48350-Unnamed_1531
Caption: infection (Fig. 1a and Supplementary 1). Pathway Analysis of upregulated genes showed AGE-RAGE and p5**3**  Supplementary Information 3
Genes (5): B3GALT6 CMC2 DDX28 PRCC TRNAU1AP

Column: 41598_2023_30892_MOESM3_ESM.xlsx-GSE48350-Unnamed_1532
Caption: infection (Fig. 1a and Supplementary 1). Pathway Analysis of upregulated genes showed AGE-RAGE and p5**3**  Supplementary Information 3
Genes (5): ARID1B DCTN2 GGCT NDUFB1 SLC11A2

Column: 41598_2023_30892_MOESM3_ESM.xlsx-GSE48350-Unnamed_1533
Caption: infection (Fig. 1a and Supplementary 1). Pathway Analysis of upregulated genes showed AGE-RAGE and p5**3**  Supplementary Information 3
Genes (5): DCTN1 ENTREP3 PIMREG PIN1 ZBTB45

Column: 41598_2023_30892_MOESM3_ESM.xlsx-GSE48350-Unnamed_1534
Caption: infection (Fig. 1a and Supplementary 1). Pathway Analysis of upregulated genes showed AGE-RAGE and p5**3**  Supplementary Information 3
Genes (5): AURKAIP1 CLCN3 LUC7L3 PIN4 PPM1D

Column: 41598_2023_30892_MOESM3_ESM.xlsx-GSE48350-Unnamed_1535
Caption: infection (Fig. 1a and Supplementary 1). Pathway Analysis of upregulated genes showed AGE-RAGE and p5**3**  Supplementary Information 3
Genes (5): ATAD2B FAABTP PPM1G TELO2 USP40

Column: 41598_2023_30892_MOESM3_ESM.xlsx-GSE48350-Unnamed_1536
Caption: infection (Fig. 1a and Supplementary 1). Pathway Analysis of upregulated genes showed AGE-RAGE and p5**3**  Supplementary Information 3
Genes (5): LUC7L2 MGST3 NUP43 SAP18 SLC25A3

Column: 41598_2023_30892_MOESM3_ESM.xlsx-GSE48350-Unnamed_1537
Caption: infection (Fig. 1a and Supplementary 1). Pathway Analysis of upregulated genes showed AGE-RAGE and p5**3**  Supplementary Information 3
Genes (5): EFCAB14 MBTPS1 MCPH1 SEC23B SMIM7

Column: 41598_2023_30892_MOESM3_ESM.xlsx-GSE48350-Unnamed_1538
Caption: infection (Fig. 1a and Supplementary 1). Pathway Analysis of upregulated genes showed AGE-RAGE and p5**3**  Supplementary Information 3
Genes (5): CHURC1 EFCAB13 NDUFA9 PTDSS1 ZNF197

Column: 41598_2023_30892_MOESM3_ESM.xlsx-GSE48350-Unnamed_1539
Caption: infection (Fig. 1a and Supplementary 1). Pathway Analysis of upregulated genes showed AGE-RAGE and p5**3**  Supplementary Information 3
Genes (5): EFCAB11 INPP5A MAPK14 POLDIP2 PTPN1

Column: 41598_2023_30892_MOESM3_ESM.xlsx-GSE48350-Unnamed_1540
Caption: infection (Fig. 1a and Supplementary 1). Pathway Analysis of upregulated genes showed AGE-RAGE and p5**3**  Supplementary Information 3
Genes (5): DPH5 NADK2 NDUFA7 POLDIP3 SPATA2L

Column: 41598_2023_30892_MOESM3_ESM.xlsx-GSE48350-Unnamed_1541
Caption: infection (Fig. 1a and Supplementary 1). Pathway Analysis of upregulated genes showed AGE-RAGE and p5**3**  Supplementary Information 3
Genes (5): HMG20B NDUFA6 SCAP SPATA33 TM2D1

Column: 41598_2023_30892_MOESM3_ESM.xlsx-GSE48350-Unnamed_1542
Caption: infection (Fig. 1a and Supplementary 1). Pathway Analysis of upregulated genes showed AGE-RAGE and p5**3**  Supplementary Information 3
Genes (5): COXFA4 DNM1L MAP4 R3HDM1 USP11

Column: 41598_2023_30892_MOESM3_ESM.xlsx-GSE48350-Unnamed_1543
Caption: infection (Fig. 1a and Supplementary 1). Pathway Analysis of upregulated genes showed AGE-RAGE and p5**3**  Supplementary Information 3
Genes (5): NDUFA3 RAN SCAI VBP1 WIZ

Column: 41598_2023_30892_MOESM3_ESM.xlsx-GSE48350-Unnamed_1544
Caption: infection (Fig. 1a and Supplementary 1). Pathway Analysis of upregulated genes showed AGE-RAGE and p5**3**  Supplementary Information 3
Genes (5): NDUFA1 SIGMAR1 TM2D3 TRAP1 ZNF174

Column: 41598_2023_30892_MOESM3_ESM.xlsx-GSE48350-Unnamed_1546
Caption: infection (Fig. 1a and Supplementary 1). Pathway Analysis of upregulated genes showed AGE-RAGE and p5**3**  Supplementary Information 3
Genes (5): ATOX1 DIP2A IWS1 SESTD1 SLC25A5

Column: 41598_2023_30892_MOESM3_ESM.xlsx-GSE48350-Unnamed_1547
Caption: infection (Fig. 1a and Supplementary 1). Pathway Analysis of upregulated genes showed AGE-RAGE and p5**3**  Supplementary Information 3
Genes (5): ANP32B PTPN4 SLC25A4 TSPYL1 U2AF1L4

Column: 41598_2023_30892_MOESM3_ESM.xlsx-GSE48350-Unnamed_1549
Caption: infection (Fig. 1a and Supplementary 1). Pathway Analysis of upregulated genes showed AGE-RAGE and p5**3**  Supplementary Information 3
Genes (5): ABCF3 CCNI SEC22C SOX12 TRAM1

Column: 41598_2023_30892_MOESM3_ESM.xlsx-GSE48350-Unnamed_1550
Caption: infection (Fig. 1a and Supplementary 1). Pathway Analysis of upregulated genes showed AGE-RAGE and p5**3**  Supplementary Information 3
Genes (5): CLPX FEN1 REPS1 SLC25A6 TMEM41B

Column: 41598_2023_30892_MOESM3_ESM.xlsx-GSE48350-Unnamed_1551
Caption: infection (Fig. 1a and Supplementary 1). Pathway Analysis of upregulated genes showed AGE-RAGE and p5**3**  Supplementary Information 3
Genes (5): GTF3C1 PTCD3 THUMPD3 VLDLR YME1L1

Column: 41598_2023_30892_MOESM3_ESM.xlsx-GSE48350-Unnamed_1553
Caption: infection (Fig. 1a and Supplementary 1). Pathway Analysis of upregulated genes showed AGE-RAGE and p5**3**  Supplementary Information 3
Genes (5): CYB5D2 GTF3C5 HINT1 IGBP1 TSPYL4

Column: 41598_2023_30892_MOESM3_ESM.xlsx-GSE48350-Unnamed_1555
Caption: infection (Fig. 1a and Supplementary 1). Pathway Analysis of upregulated genes showed AGE-RAGE and p5**3**  Supplementary Information 3
Genes (5): CAMLG FAM53C HIF1A NDUFB5 WTAP

Column: 41598_2023_30892_MOESM3_ESM.xlsx-GSE48350-Unnamed_1556
Caption: infection (Fig. 1a and Supplementary 1). Pathway Analysis of upregulated genes showed AGE-RAGE and p5**3**  Supplementary Information 3
Genes (5): ABR BAD KIF21A NDUFB3 RHOF

Column: 41598_2023_30892_MOESM3_ESM.xlsx-GSE48350-Unnamed_1557
Caption: infection (Fig. 1a and Supplementary 1). Pathway Analysis of upregulated genes showed AGE-RAGE and p5**3**  Supplementary Information 3
Genes (5): NAP1L4 PPP3R1 SEC62 UCHL5 ZBTB48

Column: 41598_2023_30892_MOESM3_ESM.xlsx-GSE48350-Unnamed_1558
Caption: infection (Fig. 1a and Supplementary 1). Pathway Analysis of upregulated genes showed AGE-RAGE and p5**3**  Supplementary Information 3
Genes (5): IL17RB PRCC RIC8B SSBP1 TMPO

Column: 41598_2023_30892_MOESM3_ESM.xlsx-GSE48350-Unnamed_1559
Caption: infection (Fig. 1a and Supplementary 1). Pathway Analysis of upregulated genes showed AGE-RAGE and p5**3**  Supplementary Information 3
Genes (5): ABCE1 IL17RA PRCP PTPMT1 SEC63

Column: 41598_2023_30892_MOESM3_ESM.xlsx-GSE140829-simpleName
Caption: infection (Fig. 1a and Supplementary 1). Pathway Analysis of upregulated genes showed AGE-RAGE and p5**3**  Supplementary Information 3
Genes (54): ATF2 BCLAF1 BRCA1 CEBPB CEBPD CHD1 CREB1 CTCF E2F1 EGR1 ELF1 ERG FLI1 FOS GABPA GATA1 GATA2 IRF1 IRF3 KAT2A KLF4 MAX MYC NELFE NFIC NFYA NFYB NR2C2 NRF1 PBX3 PML RCOR1 RFX5 RUNX1 SIN3A SIX5 SP1 SP2 SPI1 SRF STAT3 STAT5A TAF1 TAF7 TCF3 UBTF USF1 USF2 YY1 ZBTB33 ZBTB7A ZKSCAN1 ZMIZ1 ZNF384

Column: 41598_2023_30892_MOESM3_ESM.xlsx-GSE140829-enrichedTargets
Caption: infection (Fig. 1a and Supplementary 1). Pathway Analysis of upregulated genes showed AGE-RAGE and p5**3**  Supplementary Information 3
Genes (28): ALKBH4 BBX CHIC2 CYFIP1 DAPK3 EIF4A1 EIF4A2 GMFB GPATCH3 HNRNPR MIA2 NUP107 ORAI3 POP7 PSMD2 RBPJ RNH1 RPL4 RPS14 SLC4A1AP SPI1 TESK2 TFRC TMEM88 UBP1 ZC3H12A ZNF174 ZNF282

Column: 41598_2023_30892_MOESM3_ESM.xlsx-GSE140829-Unnamed_7
Caption: infection (Fig. 1a and Supplementary 1). Pathway Analysis of upregulated genes showed AGE-RAGE and p5**3**  Supplementary Information 3
Genes (40): ACTB ALKBH4 ANKFY1 BBX BCR CAPNS1 CHIC2 CLP1 DDIT4 DNTTIP1 EIF4ENIF1 FNBP4 GBA2 GLE1 GMFB GPATCH4 HNRNPR HPCAL1 MEF2C NGDN NUP107 ORAI2 PRKACA PSMD1 RAVER1 RFX1 RNASE4 RPL32 RPL36 RPL5 RPS12 RPS14 SAP30BP SLC4A1AP SLC5A6 STARD3 TESK2 TFRC TRIM25 ZFYVE27

Column: 41598_2023_30892_MOESM3_ESM.xlsx-GSE140829-Unnamed_8
Caption: infection (Fig. 1a and Supplementary 1). Pathway Analysis of upregulated genes showed AGE-RAGE and p5**3**  Supplementary Information 3
Genes (40): ACOT7 ACTB ANKFY1 CAPNS1 CNST CSPP1 DDIT4 EML4 ENDOG FNBP4 FRAT1 GPATCH3 GTPBP1 HPCAL1 KDM5C NRDC NUP107 ORAI3 POP7 PRKACA PSMD2 PSME3 QTRT2 RAVER1 RBPJ RFX1 RFX2 RPL30 RPL35 RPS6KA3 SETMAR STARD3 TFRC TIPARP TSC2 WDR75 WDR81 ZC3H12A ZNF18 ZNF26

Column: 41598_2023_30892_MOESM3_ESM.xlsx-GSE140829-Unnamed_9
Caption: infection (Fig. 1a and Supplementary 1). Pathway Analysis of upregulated genes showed AGE-RAGE and p5**3**  Supplementary Information 3
Genes (40): AGAP3 ANKFY1 ARMC1 ATG5 ATRIP BBX CLP1 COTL1 DAXX DDIT4 FNBP4 FRS2 GTPBP1 H3C12 HDGFL2 HDHD2 HPCAL1 MYNN NGDN NLRX1 ORAI3 PRKACA PSMD1 PSME1 RAB2A RAVER1 REV1 RFX1 RFX2 RPL22 RPL32 RPS16 SAP30BP SETMAR SLC5A6 TBL2 TESK2 TFRC TWF2 ZNF282

Column: 41598_2023_30892_MOESM3_ESM.xlsx-GSE140829-Unnamed_10
Caption: infection (Fig. 1a and Supplementary 1). Pathway Analysis of upregulated genes showed AGE-RAGE and p5**3**  Supplementary Information 3
Genes (44): ANKFY1 ARMC1 ATG5 ATRIP BCR CCNL1 DAPK3 DDIT4 DNTTIP1 EML4 ENDOG EPB41L5 EPHB1 FNBP4 FRS2 GPATCH3 H4C8 HDHD2 HIGD1A HSPH1 NGDN NLRX1 NUP98 ORAI3 PBX2 PIP5K1C PRDM10 PRKACA PRKCD PSMD2 PSME3 RBSN RFX1 RFX2 RNASE4 RPL22 RPL36 SAP30BP TFRC TUBA1C VOPP1 WDR81 XRN1 ZC3H12A

Column: 41598_2023_30892_MOESM3_ESM.xlsx-GSE140829-Unnamed_11
Caption: infection (Fig. 1a and Supplementary 1). Pathway Analysis of upregulated genes showed AGE-RAGE and p5**3**  Supplementary Information 3
Genes (43): AAAS ACTN4 ANKFY1 ANKHD1-EIF4EBP3 ATG5 DAXX DDIT4 DDX18 DHX8 EHMT2 EPB41L5 FNBP4 H4C3 HDGFL2 HYOU1 KCTD2 MIA2 NGDN NTHL1 ORAI2 ORAI3 PLBD2 PSME1 RBPJ RBSN RFX1 RFX2 RFX7 RNASE4 RPL28 RPLP1 SH3BGRL3 SLPI TIPARP TREML2 TRIM25 TSPAN4 UCK2 WDR81 ZC3H12A ZNF18 ZNF26 ZNF277

Column: 41598_2023_30892_MOESM3_ESM.xlsx-GSE140829-Unnamed_12
Caption: infection (Fig. 1a and Supplementary 1). Pathway Analysis of upregulated genes showed AGE-RAGE and p5**3**  Supplementary Information 3
Genes (42): AGAP3 ARHGAP9 ARMC7 ATG5 ATP5ME CDC42EP3 CGGBP1 CLP1 DAPK3 DDIT4 ENDOG FAM111A FAR2 FNBP4 GPATCH4 H2AC21 HDGFL2 JOSD2 KIAA0319L MED12 MIA2 NGDN NUP214 NUP98 ORAI3 PFN1 PRR13 RDH14 RFX2 RFX7 RPL36 SAP30BP STAT5A TIPARP TMEM126B TP53I11 TRIM13 UBE2F UQCRC1 ZBED5 ZNF18 ZNF26

Column: 41598_2023_30892_MOESM3_ESM.xlsx-GSE140829-Unnamed_13
Caption: infection (Fig. 1a and Supplementary 1). Pathway Analysis of upregulated genes showed AGE-RAGE and p5**3**  Supplementary Information 3
Genes (43): ANKHD1-EIF4EBP3 ARHGAP1 ARHGAP27 ARMC7 ATG5 ATRIP BAZ1A BCL10 CDC42SE1 CLDN9 CRBN CREBBP CS DDIT4 DNTTIP1 FAM120AOS FOS HDGFL2 HNRNPR HSPH1 LRPAP1 MED15 MTMR14 MTMR3 NANOG NUP98 ORAI3 PLBD2 PSMD2 RDH14 RFX1 RPL35 RPS8 S100A4 SAP30BP SFXN5 SMPD1 TMEM126B TRIB1 TRIM11 UBE2D3 UQCRC1 ZNHIT3

Column: 41598_2023_30892_MOESM3_ESM.xlsx-GSE140829-Unnamed_14
Caption: infection (Fig. 1a and Supplementary 1). Pathway Analysis of upregulated genes showed AGE-RAGE and p5**3**  Supplementary Information 3
Genes (49): AKAP8L ANKFY1 ANKHD1-EIF4EBP3 ARHGAP1 ATG5 ATP5ME ATRIP BAZ1A BCL10 CCDC6 CDC42SE1 CTSA EML4 FAM111A FLII GTPBP1 H2AC20 H2AC21 HDGFL2 KIAA0319L MED15 MED27 MTMR14 MYNN NDRG1 NLRX1 NOC4L ORAI2 ORAI3 PAFAH2 PBX2 PRR13 RDH14 RPL28 RPL36 RPL41 RPLP1 RPS6 STX5 TBL2 TIPARP TMEM126B UCK2 UNC13D VPS26B YY1 ZNF26 ZNF384 ZNHIT3

Column: 41598_2023_30892_MOESM3_ESM.xlsx-GSE140829-Unnamed_15
Caption: infection (Fig. 1a and Supplementary 1). Pathway Analysis of upregulated genes showed AGE-RAGE and p5**3**  Supplementary Information 3
Genes (47): ARHGAP1 ARMC1 ATG5 ATRIP BAZ1A BCL10 CAPZB CCDC6 CDC42SE1 CEP192 CREBBP CS CTCF FADS1 FAM111A FLII GTPBP4 H2AC20 HINT3 HSPH1 HYOU1 INO80 LIN37 MED16 MED24 MSRA NOC4L PBX2 PRDM10 RECQL RFX1 RFX7 RPL29 RPL35 RPL41 RPLP1 S100A11 SFXN5 SH3GLB1 STK11IP TIPARP TTYH3 TUBA1C WDR81 ZNF384 ZNF79 ZNHIT3

Column: 41598_2023_30892_MOESM3_ESM.xlsx-GSE140829-Unnamed_16
Caption: infection (Fig. 1a and Supplementary 1). Pathway Analysis of upregulated genes showed AGE-RAGE and p5**3**  Supplementary Information 3
Genes (48): ARF3 ARHGAP1 AVL9 BAZ1A BIN3 CINP CS CSNK1D DCBLD2 DDIT4 FADS1 FAM111A FBXO11 FLII FNBP4 FOS GMIP GTPBP1 HNRNPF HYOU1 IRF2BP2 JAK1 KIAA0319L KLHL12 LARP1 MBD6 MED15 MTMR14 NDUFV3 NFE2L1 PKN2 PRDX4 PSME3 QSOX1 RDH13 RPL28 RPLP1 RPS25 SFXN5 SH3BGRL3 SLC67A1 ST13 TBL2 TIPARP TUBA1C TUT1 WDR81 ZNF143

Column: 41598_2023_30892_MOESM3_ESM.xlsx-GSE140829-Unnamed_17
Caption: infection (Fig. 1a and Supplementary 1). Pathway Analysis of upregulated genes showed AGE-RAGE and p5**3**  Supplementary Information 3
Genes (49): AAAS ACTL6A ARHGAP1 ATG5 AVL9 BAZ1A CAP1 CNPY3 CS CTRL DDIT4 DDX17 DSTYK DUS1L EHD4 FERMT3 FOS H2AC21 H4C8 HMOX2 INO80 JOSD2 MAP3K7 MCRS1 MED10 MRPL32 MRPL42 NAE1 NAIF1 NCK1 NOC4L PHF12 PIGA PKN2 PRAM1 PRR13 RPL41 SFXN5 STX5 TIPE2 TRAF7 TSPO UBE2F UCK2 UPF2 VOPP1 WDR25 WDR81 ZNF143

Column: 41598_2023_30892_MOESM3_ESM.xlsx-GSE140829-Unnamed_18
Caption: infection (Fig. 1a and Supplementary 1). Pathway Analysis of upregulated genes showed AGE-RAGE and p5**3**  Supplementary Information 3
Genes (53): AKAP8L ANO10 ANXA2 APEX2 ARHGAP1 ARHGAP9 ATG2A BCL6 CD59 CGGBP1 CORO1A CREBBP FADS1 FARSA FASTK FBXW2 FERMT3 FOS GMIP H2AC20 H2AC21 H4C3 HNRNPF HNRNPL HSP90AA1 IRF2BP2 JOSD2 LIN37 MED15 MED16 MED24 MRPL42 MRPS10 NFATC3 NRDC NUP98 OGFR PAFAH2 PLBD2 PRDM10 RAB27A RIPK3 RPL22 RPLP1 SIRT2 SNX14 STX5 STYXL1 TMEM106B TUBA1A TUBA1C TUT1 ZNF143

Column: 41598_2023_30892_MOESM3_ESM.xlsx-GSE140829-Unnamed_19
Caption: infection (Fig. 1a and Supplementary 1). Pathway Analysis of upregulated genes showed AGE-RAGE and p5**3**  Supplementary Information 3
Genes (49): ACTL6A ANXA6 ARL2BP CCDC6 CDC42SE1 CINP CRBN CTNNBIP1 ECHDC3 FADS1 FAM111A FBXO11 FBXW2 FKBP15 FOS H2AC20 H2AC21 HNRNPF INO80 JOSD2 KIAA0319L LIN37 MACROH2A1 MBD2 MED10 MED12 MED27 MIB2 MRPL33 MTMR10 MTMR14 MYNN NAIF1 PTAFR RBM25 RNASEK RPL29 RPL41 RPLP1 SIRT2 SLC44A1 SNN TIPARP TNFRSF1B TUBA1C UNC45A WDR75 ZNF438 ZNF79

Column: 41598_2023_30892_MOESM3_ESM.xlsx-GSE140829-Unnamed_20
Caption: infection (Fig. 1a and Supplementary 1). Pathway Analysis of upregulated genes showed AGE-RAGE and p5**3**  Supplementary Information 3
Genes (47): AAAS ARHGAP1 ARPC1B ATXN2L AVL9 BAZ1A BRIX1 CLPTM1 CTCF DCBLD2 DMTF1 FBXO11 FOXO1 H2AC21 HTT ITPK1 KIAA0319L MDH1 MED15 MED27 MRPL33 NAIF1 NKRF NLRX1 NOC4L NSUN5 OGT PBXIP1 PKN1 PKN2 PPP1R10 RABGGTA RFX7 RNASEK RPLP1 SCNM1 SERPINA1 SIRT2 SMPD1 SNRPA SRSF7 STX5 TREML2 TSPO ZNF143 ZNF384 ZNF79

Column: 41598_2023_30892_MOESM3_ESM.xlsx-GSE140829-Unnamed_21
Caption: infection (Fig. 1a and Supplementary 1). Pathway Analysis of upregulated genes showed AGE-RAGE and p5**3**  Supplementary Information 3
Genes (54): ACTL6A ADK AIDA ARF3 ARHGAP1 ARHGAP9 BAZ1A CCDC124 CRBN CYLD DCBLD2 FBXO11 FHIP2B FLNA GAB2 H2AC20 H2AC21 HSPH1 JOSD2 KIAA0319L LIMS1 LIN37 LRRC8B MBD2 MBD6 MED15 MED24 MRPL32 MRPL55 NHERF1 NRDC OGG1 PIGA PKN2 PKP1 PRKAA1 RPL12 RPL29 SDF4 SH3BGRL3 SHC1 SIPA1 SIRT2 SLC68A1 SNN SRSF7 STX5 STYXL1 TMBIM6 TNFRSF1A TREML2 ZNF143 ZNF365 ZNF79

Column: 41598_2023_30892_MOESM3_ESM.xlsx-GSE140829-Unnamed_22
Caption: infection (Fig. 1a and Supplementary 1). Pathway Analysis of upregulated genes showed AGE-RAGE and p5**3**  Supplementary Information 3
Genes (48): ACTL6A ADK ANXA5 ATRIP BMF BRIX1 CKAP4 CYLD FBXW2 GBA1 H2AC20 H2AC21 HNRNPC HNRNPH1 JOSD2 LRRCC1 MAP3K7 MBD6 MDH1 MED16 MED24 MLLT1 MSL1 MTMR14 NAE1 NOC4L NUDT21 PCM1 PEX13 RABAC1 RPL28 SERF2 SF3B4 SKIC3 SLC27A1 SLC68A1 SMAP2 SNX14 STX5 TNFRSF14 TOM1 TOMM6 TTLL4 TUBA1C TXNDC2 U2AF2 UBE2D3 ZNF143

Column: 41598_2023_30892_MOESM3_ESM.xlsx-GSE140829-Unnamed_23
Caption: infection (Fig. 1a and Supplementary 1). Pathway Analysis of upregulated genes showed AGE-RAGE and p5**3**  Supplementary Information 3
Genes (50): AAAS ABCC10 ALDOA ANKIB1 APEX2 BMF CRBN CREBBP CYLD DMTF1 E2F5 FADS1 FARSA FOS GNL2 H2AC20 HNRNPC HYOU1 IP6K1 JAK1 LIAS LIN37 LRRC32 MAP3K7 MCRS1 N4BP2L2 NAGA PEPD PEX14 PKN2 PSKH1 RHOQ RPS2 SERBP1 SFXN5 SLC27A1 SMPD1 SPG21 TUBA1C TUT1 TXN2 U2AF2 UBAP2 UBN1 UROS WDR25 YY1 ZBTB16 ZNF234 ZNF696

Column: 41598_2023_30892_MOESM3_ESM.xlsx-GSE140829-Unnamed_24
Caption: infection (Fig. 1a and Supplementary 1). Pathway Analysis of upregulated genes showed AGE-RAGE and p5**3**  Supplementary Information 3
Genes (53): ACTL6A AIFM1 ATXN2L CCDC6 CDKN2D DNAJC8 EIF4A2 ERGIC1 FADS1 FBXW2 FBXW9 FERMT3 G6PC3 H2AC20 HNRNPA3 HNRNPC HSP90B1 HTT IP6K2 KPNA1 LIN37 MBD2 MCRS1 MRPL32 NAE1 NKTR NOC4L NRDC NUDT21 PINK1 PKN2 RAB11B RFXANK RUVBL2 SDF4 SFXN5 SLC43A3 SNRPD2 SRSF7 ST13 STK24 STK40 TATDN3 TIPARP TKT TNFRSF12A TPI1 TUBA1C TUT1 UPF1 UPF2 UROS ZNF79
